Paper: PMC10353998 (part 13 of 25)
Gene lists read by software from the paper's tables and supplementary files (Rummagene). Names were converted to human gene symbols, whatever the organism studied; row order is not kept.

Column: 41467_2023_39965_MOESM7_ESM.xlsx-WTvsR634Q_A5SS-Unnamed_1
Caption: to RBM20-WT iPSC-CMs, we employed rMATS33. We observed fewer differential splicing events in P633L-nuc (23**4**)  Supplementary Data 4
Genes (2140): DAB2, MAP3K4, EIF4G2, ARMCX4, ZNF302, PLXNB3, IFI35, KCTD18, ITGB1BP1, ANAPC11, TLN2, ZNF195, NDUFA10, HLA-A, MRPL11, CIBAR1, GGA2, GMPR2, ENO3, BEND7, TAF1D, CUL2, COX7C, CSNK2B, LRRC75B, POLR3H, SF3B1, UBN1, MYO18A, SLC7A6, HECTD1, NUDT12, GTF3C1, ZNF101, RAPGEF2, RABL2A, SLC52A2, PTK2B, THOC5, RBM3, RSL24D1, MRPL38, POMT1, SETD2, PTGS1, UBE2I, CNOT6, NBPF26, TRIM24, ILKAP, GARS1, PML, AFF2, CIAPIN1, SACM1L, DMKN, CEMIP, WNK1, KIAA0319L, UBR5, TMEM208, LAMTOR4, FANCL, FLACC1, ADAM12, MTHFD2, CAPN3, POLR1C, TRAFD1, DTYMK, PHRF1, KNSTRN, SNX17, OGFOD3, GTF3C4, FLNB, ZBED11, PHLDB1, MYO7A, CLN8, WBP2, NT5C, DST, DDX41, LIG3, POLD3, AGPAT1, ISYNA1, IDUA, ZNF598, ZFAND1, HEXA, CFAP410, PPP1R9A, SEC14L2, CUL4A, DHX29, GPI, TTC3, SAMD11, SLX9, CTIF, RTN2, ADISSP, CTNND1, HNRNPC, FAM114A2, UNKL, XPO1, OSBPL1A, SMTN, MSANTD2, NCKIPSD, AKAP9, MYCBP2, ST3GAL4, ATXN2, ENTPD4, ALDH7A1, PABPC4, PDXK, CCNDBP1, FAT1, ADGRL2, HM13, MOSPD1, TNNI1, SSR2, LMBR1L, METTL26, SIRT6, FAHD2A, CENPC, AFAP1L2, PHOSPHO2, ATOSA, CYP2D7, PCBP4, TP53BP1, MYL7, TSFM, PCMTD1, ZNF35, INTS6L, ZNF649, PANK2, PIGG, DNAJB1, POLR2F, IRF3, CACNA1G, ZNF561, HIPK1, UTP4, MCM8, TMEM126A, EPB41L4A, HDAC6, BRSK1, IFT140, HNRNPA2B1, ZNF235, ANKZF1, PLXNB2, NUP98, EZH2, ARMCX2, FBXL19, MFAP4, CMTR1, DHDDS, NLE1, NEBL, ARFGAP2, IFT172, TCF3, BCL7A, MATCAP1, GORASP1, CACTIN, SMPD4, ITGB1, PRKRA, SP100, NR3C2, MST1, NUCLEOLIN, ATP6AP1, FTCD, KLHDC8B, HTT, RPUSD3, PPP4R3A, SUMF2, PLEKHH3, IL1R1, PLCD1, BBS2, LARP7, TDRKH, ATP6AP2, MLF2, TFDP1, CDC42SE1, RPSA, KRABD3, TOP3A, USP8, SMARCA2, STAT6, SLC39A11, FASTKD2, INPP5K, MTMR2, STX16, ALDH3A2, ALDH18A1, DDB2, SEMA3B, NRP1, NCOR1, PSMD6, CCDC159, GPR108, YDJC, STX10, MIER1, MYO19, CTSH, DNAH11, PHC1, EIF2B5, IMP4, AQP3, LCA5, EOLA2, MAN2A2, GNL3, PNISR, PYROXD1, GGCX, STRN4, ERAL1, UBE4A, MERTK, NDUFAF7, RPL21, SESTD1, LNPK, TTC8, ZFAND4, ZNF552, ARHGAP22, FGFR1, TBCD, TOX4, ITSN1, GORASP2, ZNF711, SNX15, CCNQ, DDX19A, LDB2, MB, TSLIG1, METTL8, MRNIP, EFCAB13, POMGNT1, USP7, HAGHL, CDK10, CHD1L, ALS2CL, CFL2, ITPRID2, ATXN3, THBS3, RBM5, ABCC6, CSNK1G2, TMEM177, MFSD11, PSMD9, CSAD, CPS1, PRKG2, ZNF592, NUP42, MEF2C, GADD45A, BZW2, FAM185A, MPRIP, GCDH, ZWINT, IRF2BP2, BKGD, NDUFS2, GOLGA3, ZNF692, MGLL, CYB5R5, DENND4A, RPS6KB2, TSC2, DENND4B, TSPAN32, CD151, CS, MRPL21, TM2D2, RSRC1, LMLN, NRM, HMGN1, EWSR1, ZNF7, ZNF638, TMEM68, RBIS, POLR2J3, ISY1, PLCE1, PIGA, SLC12A4, GNPDA1, ATP11B, INTS11, ANXA5, SMG9, LYN, AURKA, TCF7L2, MYO1F, INTS8, GDAP1, MIA2, CELF3, MSTO1, BECN1, CCNG1, WIPI2, SMARCB1, NOSIP, RANBP3, RPL7L1, NACA, NDRG2, SLC39A13, PON2, SPATA20, MKNK1, PPP2R3C, POLR1B, CTNNB1, GSDMB, RBM10, ZFC3H1, PLPBP, RHOC, TMEM230, ENTPD5, NBPF3, MTARC1, WDR3, CHD8, EPS15L1, GBF1, VEGFA, KTN1, GNB3, TOP6BL, ZNF229, MYL6B, AP4M1, MAPKAPK5, NUDT4, HSPB1, KLHDC4, SLC44A3, ADGRV1, SCRIB, SLC4A7, TPM1, TFRC, ANAPC5, PARN, FAM111A, CALM2, HDAC7, CHD4, GABBR1, KPNA2, TINAGL1, ADCY7, IGHMBP2, VCL, ZBTB35, VARS1, RPLP0, CARF, NCK1, SPAG16, EMP3, GGA1, MTRR, SND1, CHMP1A, P4HA2, ATF7, TCEAL1, CYTH2, AP1G2, IQCB1, RINT1, SEC11C, EXOC3, EEF1D, ANAPC4, ALG11, TOM1L1, TRMT1, MAPK10, PELP1, GMPPB, CLEC2D, CSPP1, USP5, EXOSC1, USF1, FAABTP, ZC3H14, ZIK1, ASAH1, UNC45A, ZNF148, PLAU, DGKA, KLHL24, EEF2K, DMAC2L, PRKAR1A, POLI, ZNF527, SKP2, ADAR, NVL, CIZ1, ABCA5, ZNF341, ERMAP, ADAM17, ACTG2, AHDC1, ZDBF2, VPS8, PIN4, RALYL, AHCYL1, HSD17B7, APAF1, AKR1E2, STAT3, TVP23C, NSUN4, DET1, CES2, FOXP1, RACK1, CLEC16A, HEATR6, SRSF1, APEH, NFE2L2, COPB2, BTAF1, ABTB1, FBRSL1, NUBP2, RRAS2, EMC4, PARP14, NR1H2, SVIL, BUD23, ZCCHC17, SMARCA4, NIT1, MRPL52, HMGN2, FBXL2, CDAN1, P4HTM, IFT56, METTL14, PTCH1, SEPTIN10, UBE2D4, COQ8B, REPS1, GALT, DUS4L-BCAP29, NFIB, CARM1, SYNCRIP, TRAPPC6B, ZNF821, POPDC3, RPL30, GABPB1, FAM184A, CERT1, UNC45B, NAT9, FOCAD, MYL4, PAQR6, GOLGA4, ITCH, AGL, LRRCC1, ADH5, ARMC10, PRMT7, SH3TC2, CTSA, TSEN15, SMARCE1, CORO6, MYO15B, PSMD11, RPL19, ATAD2B, FTSJ3, SYNGR1, TSTD2, ARHGEF9, NEK3, CLINT1, MVD, MGAT4B, TOP3B, KMT2D, ATP5PO, COMMD4, TAF15, ECI1, IBTK, CTSD, RPS15A, ADD1, HAUS5, POLR2E, MITF, ZSCAN5A, ERBB2, TMEM245, YY1AP1, RBBP5, MTA3, PCID2, TNNT1, BRF1, PARP2, COA1, GANAB, METTL4, COMMD6, CUL7, DDX55, PFKM, SDR39U1, USP37, ZCRB1, VPS28, RNF31, DPY30, NBPF9, FKBP5, VRK3, CLTC, DHCR7, ZNF160, POFUT2, DAB1, AFG2B, CENPT, SNAPC5, ZNF185, CPNE1, ODF2, CHMP4A, CHIC2, MCMBP, SH3RF2, RPUSD1, ZNF674, NFKBIL1, GPRASP1, SMARCC2, PLK3, ARIH1, HADHA, DAG1, CLN3, TSN, CCDC78, PNPLA8, DBF4, HTR7, GIT2, ALG6, SDHC, SYTL3, TRIM2, NNT, METTL23, TNRC6C, ZNF3, GPRC5C, HSD17B12, APLP2, TXNRD1, RAD9A, SMC4, GCFC2, XBP1, TXNDC9, DENND4C, TTLL4, SRSF5, SASH1, CDS2, HYOU1, CDC37, HTRA2, E2F8, NTAQ1, BRWD1, ZSWIM8, RPP21, SLC25A22, NIT2, CAMK2G, RPL3, NEIL2, SCARB2, UPP1, DENND2C, RPL28, SAAL1, SELENOF, KBTBD2, DPM1, DCUN1D4, GPSM2, UGGT1, CPSF3, CBFB, STK11IP, SYVN1, RCHY1, PPP2R2A, ENPP2, PCDH18, ATG9A, LAS1L, PMPCB, TMEM9, NONO, MAGI2, DYNC1H1, SS18, IL32, FIBP, ETF1, SGCA, EEF1B2, PPP4C, ATP5F1A, CDV3, CHD9, DHFR2, SUN1, RBMS2, RGS9, DNAJC19, RPS3A, UBQLN1, TATDN1, BLOC1S6, OSGEP, FDXR, GADD45B, PHC2, NECAP2, FAM47E, FOXN3, TAF1, AADAT, SF1, RBCK1, SS18L1, DGCR8, CARS1, TLE1, GPR162, MTERF1, DNAJC27, CAMK2D, POLD1, PNPLA6, CILK1, ZNF664, SRSF11, HNRNPU, PLSCR3, CENPK, RREB1, RPL17, IQCC, ADGRA3, PCSK6, ROBO1, PLRG1, BACC1, EHMT2, MIB2, ZCWPW1, EIF4G1, CORO7, SURF2, PUM1, PAIP1, ALDH16A1, EIF3I, ZNF66, HOOK2, PILRB, HSD11B1L, PCGF2, CDK16, INTS14, ECT2, DNAJC7, CYREN, RPS20, CLDN12, WASHC4, SMPD1, UBE3B, TLE3, CCDC82, MPP7, NADSYN1, KAT6A, SLC50A1, CERS2, PLCB2, USP21, GLOD4, ZNF493, INPP5F, AGK, SIDT2, FAM219B, SRP54, BTN2A2, CCNT2, ACO2, SNRNP70, QTRT2, DBNDD2, MDK, TEK, BLVRB, PRDX1, MDP1, ZNF559-ZNF177, TMEM170A, FGFR2, LIG1, CCHCR1, XRRA1, EIF3E, PSMA4, FBXW5, TTC31, BCL9, HNRNPH3, INSIG2, AKR1B1, SLC38A9, NPEPL1, KDM5D, ABR, TWNK, ZMYM5, PDE4DIP, TRO, MBD5, ELP6, ETS2, IMPDH2, UBE3A, PLEKHB2, NAA38, SLC2A4, ANKMY2, ADARB1, PBK, PROSER3, PSMC3IP, CPEB2, SLC25A14, FAM193A, SCN8A, RPL15, UROD, ZNF610, STAT2, CLMN, PKM, UBE2H, SSH3, DGLUCY, HEY1, PPP2R2D, EFR3A, SLC5A12, PHB1, RFX5, SMARCD2, MGA, MAP3K13, RFC5, KLHL17, CLPTM1, RPL41, CDK18, APBA2, CACNA1D, PASK, CLCN2, B4GALT4, CDC25C, MSH5, BANP, ZNF384, ZNF652, FBL, PRRC2C, TMEM218, ERCC3, AGER, C12orf57, CYB561D2, LGMN, FAM227A, HDAC9, BBX, CASP8, NAGK, SLC11A2, FAAP100, MICAL2, ASIC1, TSEN34, UBE2V1, TLL1, PIGN, ZHX3, ZNF276, COPS3, PRPF40A, SMG7, CLIP4, OSGEPL1, TDP1, FECH, MTIF2, U2AF1L4, COPS7A, MPP2, SSBP4, TCF7, MDM2, MOV10, PTPN4, ATP13A2, ZDHHC4, PNCK, NDRG4, USP54, FANCI, MFN2, ST6GALNAC6, CCDC136, NDUFS3, G3BP1, NDUFS8, THAP9, CEP164, LCORL, PHKG2, THRB, STARD5, TCF4, NT5M, PDCD6, UBR3, HSF1, FKBP1B, CTDSP2, ALG13, FERMT1, KDM6A, EFCAB14, IRAK4, REX1BD, OS9, POLG, KAT2A, AKAP8L, FBXO3, HUWE1, LETMD1, LRP1, YJU2B, ACTL6A, UBE2J2, CENPX, MYO6, MDH2, BLTP1, MRPL55, RABGGTB, RBMS1, CELF2, FPGS, SYNE2, CIAO3, ZNF33A, RCN1, ADAMTS19, BAIAP2, GAA, CPT1C, UFD1, IMMT, RAD51C, SHKBP1, HAUS1, IKBKB, KDM5C, RIT1, KIFC3, SNX11, SCAPER, CNOT4, TAMALIN, ARHGEF40, CWC25, ARMH3, XPO5, VPS50, ITIH4, ABCD4, VAMP7, COL27A1, SOX5, DEF8, IPO4, PCNX4, DISC1, MPI, CIRBP, LAMA4, ARMCX5-GPRASP2, TMF1, TMEM33, INPP5B, HEMK1, SH3BP2, PTBP2, ALG9, TTC19, COX4I1, NME6, RNF144A, POLL, TIMM50, PKD1, DPP3, SHPRH, PDLIM2, PSMD1, FIP1L1, CHID1, ELMO2, OGFOD2, SLC12A7, GAPVD1, DCC, TRERF1, FAM219A, MYO9A, DDX51, ZNF383, NSD3, CHD3, OPA1, CDKN1C, NTMT1, TESC, SSX2IP, SYNPO2, LMO3, CTSL, FANCA, COP1, PARP6, PLK4, FBXO9, WWC2, SYMPK, FLOT1, TTC14, INTS10, ZFAND2B, CD82, RAD21, ANAPC15, EIF3G, TBC1D7, AP5S1, MAEA, SDAD1, HYI, CPT2, CCDC88A, VAMP4, SLC29A3, DEDD, SIRPA, PBX4, GOSR1, MAPK8IP3, N4BP2L2, NIPAL1, CYB561A3, PLIN3, DCTN2, ITFG2, FASTK, HGS, ZNF528, ANK3, NCBP3, KIZ, MAPK3, ACO1, CSPG5, PCK2, CDK11A, CCDC191, EOGT, STARD10, OBSCN, CPEB3, ACOX1, FAM149B1, CSTF1, WDR46, TM6SF1, GNL3L, CLN6, CNOT12, DNASE1, FKBP10, SFSWAP, NCDN, SLC35A3, NDUFAF6, TMTC4, BIVM, DLG2, CERS5, PHACTR4, SRRT, IFT80, MYD88, NPM1, ELP1, DMPK, YBX3, RNF38, TRAPPC4, DCTD, RINL, PCYT1A, AAAS, ABCG1, RNF126, ABCB8, TPP2, SLC5A9, RMND1, NPIPB5, PFKP, DNM1, HNRNPA3, TBP, EIF3K, EOLA1, MLF1, KIF21A, COPB1, FIGNL1, SELENOW, APTX, STK40, CARD8, CDK5RAP3, CACNB4, RPL10A, SUV39H2, SIKE1, NUB1, ZNF621, ALDOA, GALE, C18orf54, RAD52, ADCY9, AMHR2, BEAN1, BRCA1, DVL2, RAP1B, NIN, TBCE, FRMD6, ST3GAL3, HNRNPH1, MRPL24, STRADA, PSMD4, PTPN13, CEP120, GSK3A, SPACA6, DNAJC17, LINS1, TRPC4, TASP1, CARD19, TNS2, MCTS1, CHD2, ZSCAN26, TANC2, HSD17B4, CEP78, NOP16, CCDC14, IMPA2, PTK7, SIGMAR1, ZNF484, TRH, LTBP2, ZNF827, AP1G1, NFATC1, NAB1, GLTP, EPB41L2, ERCC8, PAXIP1, PRPS2, SLC25A35, ADGRB2, BRAF, INPP4A, WHR1, ACHE, ZNF180, PITRM1, ANGPT1, ABRAXAS1, KDM5B, ZNF740, GTF2H2C, NPL, ROCK2, ARIH2, MAPRE3, TGFB1, MAU2, FARSA, CLCN6, PAN2, AMDHD2, BCR, RAD54L, PHYHD1, BCO2, SKIL, ULK3, PARD3, SEMA4G, TEX9, TMEM169, SALL4, USP9X, USP32, TARBP2, AREL1, TLE2, PLXNB1, SUCLG1, PRKAG1, ITPR1, CBX1, EEF1A1, VCF2, RMND5B, SAE1, RPE, PHF1, AFDN, PSME1, NME7, TSPAN4, ZNF410, DDX46, GOLGB1, IQCJ-SCHIP1, RABL2B, MUS81, AEBP1, EYA4, DCAF5, LIN54, CEP170, TTLL3, LMNA, BACE2, TRAF4, RWDD2B, CDC42SE2, U2SURP, HSPB7, DEPDC5, IL17RC, RPL7A, CAPN2, HMGA1, BCL2L11, SIPA1L2, COL16A1, NT5C3B, BCS1L, LCOR, TRIM3, ALKBH6, APEX1, MTX1, IL4I1, MYL3, FAM171A2, INTS2, ATP2C1, POPDC2, ING5, NUMA1, KCNAB2, SLAIN1, HECTD3, SLC7A7, PPARGC1A, TFG, NPC2, HELZ, SETDB1, R3HDM1, NTHL1, GLA, RPS3, COG4, ZFP90, IFTAP, WIPI1, TM7SF2, ASH1L, UMPS, SH3D19, PARP1, SLIRP, RAB5IF, NELFCD, EIF4B, APRT, FADS3, ZNF418, VEZT, CNOT8, CHRNA10, RPS24, NABP1, INPP5J, FBLIM1, NR1H4, SGCE, ATP7B, SPATA6, HPS5, RAB3IP, SLC67A2, CRELD1, NLN, SLC22A17, WDR4, VPS52, CES4A, AIRIM, PTBP3, PCNX1, GRHPR, AMPD2, TMIGD2, LTBP1, ARHGAP26, PCMT1, KHSRP, FAM91A1, NDUFV1, XPNPEP1, FXR2, TRMT10B, THAP5, CLDND1, AARS1, AKTIP, PEX5, ZFP30, PTPRU, SRRM1, DIS3L2, CCN1, YAP1, PACS2, PLEKHH2, DNAJC11, GDNF, PDXDC1, USP4, OCIAD1, HMG20A, MACROH2A2, SOD2, IVD, NRP2, AQR, TMEM175, PSMC6, WDR83, SNX14, MADD, RPAIN, DLG1, TRPM3, MALT1, CNBP, ZNF695, PHC3, BRPF1, RSRP1, GYG1, COXFA4L2, NAE1, HEXD, SELENBP1, HMCN1, SLC36A4, PIH1D1, HSF2BP, ACAD9, MYL6, COL2A1, CCDC120, TCIRG1, PLEC, POR, GSTK1, COX7A2, SORBS1, SUOX, PHF5A, VPS29, HMBS, MBD4, PAXBP1, MBD1, ZGPAT, PQBP1, FAR1, TACC1, RIOK3, DRG2, STK25, LSS, MMS19, MINDY2, IFI27L1, RAB15, CNOT6L, UTY, SEMA4B, ZNF232, ANXA4, ITGA3, ACAA2, CTSF, WDR91, FGFR4, MYRF, KPNA6, PTK2, SREBF1, SAMD4A, EEF1AKMT2, NEURL4, FAXDC2, EPSTI1, NPHP1, SLC25A1, IDH3B, MARK2, MRPS2, SSBP1, HSD3B7, NDRG1, RNF146, ADNP2, DLST, RDH13, ZNF641, EXD3, EZH1, SPECC1, POLR2G, NKAPD1, SNRPN, HUS1, PYROXD2, GAPDH, GON4L, ADAMTS18, ARHGDIA, DPH1, HECTD4, SH3BP1, RDH11, CCDC57, PLPP5, KIFBP, DLG4, SLC41A3, TIRAP, TNNI3, TRAPPC6A, FCF1, ZNF135, WT1, TMBIM6, PEX19, ESPL1, HAUS4, PIGV, ADPRM, SCAMP3, PCM1, NOAZFP, TTC21A, RPL13A, BAX, SPEG, NOLC1, MORN2, POGLUT1, PLAGL1, IL6ST, RRM1, DAPK1, MKS1, BABAM1, TRPV4, PCYT2, PDGFRB, ZNF30, GSTZ1, ATG4C, DAP3, LPIN3, SGTA, ANKRD42, NME4, ASCC2, ATP7A, ZNF544, MAP3K9, OTUD5, PHGDH, TMEM94, IRF9, DDX56, FBXO44, BOC, SERF2, WBP1, NDUFS1, PECR, MOCS2, CFAP251, NT5C2, PLD3, INO80B, MRTFB, KIAA1191, ZNF415, MTCH1, ATG16L1, CNN2, CPSF7, MICALL1, PARP10, CA14, SPATA7, CEP63, TANGO2, EML2, TRIM16, RRBP1, ZNF37A, AOC2, EIF3L, POLG2, RAP1GDS1, PSMC3, MARS1, RSKR, PARPBP, NRXN1, UFM1, BRWD3, PSMA7, WDR26, APLF, DECR2, NKIRAS2, MLX, RNF220, SPG7, RPS2, WDR45, MLH1, LRRC49, G3BP2, MUTYH, CEP104, KAT6B, FAM81A, C12orf43, SHMT2, TMED7, RAD51AP1, BPTF, ZDHHC14, COPG1, ELMOD3, MYH7B, TSPAN17, BSCL2, NDUFB8, FKTN, ASAP3, NELFE, CENPN, ZC3H11A, SETD5, SCRN2, TUBGCP4, ATP8B3, RASA4B, MICALL2, FBXL12, KALRN, LRCH3, ANKHD1, RPUSD4, NTAN1, GPRASP3, SLC25A3, DNMT1, CUL4B, MIGA2, CASK, ZSCAN25, EXOG, LIAS, MTO1, ZNF791, PRKD2, ALG1, TRIM6, ZMYM2, NUCB2, AMZ2, PCDH7, PTGES3, RNF13, RPS6KA4, POLM, ELP4, AASS, PIDD1, STARD3, AKT2, DPP7, BCAS3, HP1BP3, SEC14L1, PAFAH1B1, ACSF3, UBAP2L, CBLB, PCNT, AUTS2, CLSTN1, PLPPR2, MAP3K3, C2orf92, MORC2, GPAA1, ITGA5, RAB17, NDUFA13, TRPT1, SH2B1, THOC2, NFAT5, ATRIP, TOM1, IGF2BP2, DNHD1, C19orf47, RALGAPA1, CLPX, POMT2, IDH3A, NEDD1, LCLAT1, CCNB1IP1, BDH2, PIMREG, YWHAE, STARD4, PPIA, GUK1, B3GALNT1, SH3YL1, TECPR1, MTHFSD, WIPF2, DUS1L, NOB1, MINK1, SNF8, PGAP2, BIRC6, RALGDS, SNRPA, TRIM45, SLC25A19, AFF3, UNC5D, CNTROB, CDK20, TRAPPC14, RNF25, RFNG, KRTCAP2, NR3C1, TMEM134, TMX1, SPIDR, ZNF839, KMT2A, SNX25, CLK4, DPAGT1, PHF12, MEN1, ZZEF1, SKP1, RPL35A, CALD1, ABHD11, TUBGCP6, MED22, TEAD2, COMMD10, GEMIN8, WDR47, DCDC1, PEA15, MAD2L2, PHB2, FAN1, STK16, TADA2A, ANKRD12, CCDC7, STK36, KIF2A, MCOLN3, RNF123, PPIH, FPGT, NFATC4, PRMT1, EHMT1, FHIP1B, PPIE, FLNA, CTBP1, ITPA, NUDT16L1, DVL1, SEPTIN2, PPP1R12A, ERBIN, LRBA, ACSF2, DDX1, AP3S2, PDPN, PTCD2, PAK4, DMAP1, PVR, IRF2, CAST, GNAS, CD46, TRPM7, ACTR6, PSEN1, SLC35A2, IP6K2, EIF1AD, BCAP31, SERHL2, DGKZ, PPP6R3, MTRF1L, DMAC2, CIT, RCC1, BZW1, NDUFV2, LARS1, DAPK2, HDHD2, IFT22, SUN2, JTB, FXYD6, PRP4K, CNOT1, NOL8, ZNF696, ERICH1, OBSL1, PPIF, CEP41, LZTR1, LGALS3BP, NCKAP1, DDX3X, PRKCSH, CASP3, ZMYND8, NMD3, NDUFA5, AFTPH, SPINT1, LDB1, AACS, PPFIA1, PLD2, ZKSCAN8, H2AZ1, TPRKB, BIRC5, SF3B2, NARF, ZMYM3, ARHGAP11A, THUMPD2, ZNF596, SPATA18, RB1CC1, EIF4A1, PSTPIP1, INTS1, GATD1, ADAM11, CLCN5, SCFD1, ATP5MG, FUZ, MTF2, CGRRF1, TRMT2B, MAPK12, NAA16, USP48, MTMR11, NOP56, ADSL, PMS1, OTULIN, ADAMTS6, ZFPL1, GEMIN2, PABPC1, UBR1, SLC9A6, HNRNPA1, TRRAP, PIGT, CCNL1, C5orf22, OGFOD1, UPF1, UBE2N, SEC31A, ZNF707, EPB41L3, BCAR1, RAI14, RSRC2, STUB1, ZNF266, EPC1, SEC23B, ADAM32, ATG2A, NPRL2, ENTR1, SUMO3, CEP295, SLC26A6, NEK9, GTPBP3, C6orf136, PARP9, IWS1, HPS4, SEC61A1, TP53I3, ZC3HAV1, CABIN1, CEP95, SMARCD3, MRPS11, ROGDI, GTF2A1L, TTF2, OSBPL3, NEK11, KMT2C, SAFB2, DCAF11, PPT1, TACC2, CDIP1, ASPSCR1, HSCB, SLTM, ENSA, KANK2, ELF3, SORBS2, NAP1L1, SMARCA1, DHPS, DIMT1, NEDD8, TSC1, ZNF283, RPS8, FZR1, POP4, DHRS12, UBE2T, ARHGAP19, TOMM5, PI4KA, YPEL5, WDR18, RNF214, MXI1, WDR19, DOC2A, ECHDC1, CDK5RAP2, HPS3, ZNF398, DLGAP4, SSR3, CXXC1, CLCC1, MATR3, WDR73, ATR, EIF3F, TXNDC17, LCMT1, ATXN2L, DRP2, SIRT5, RPS25, PFDN5, KRAS, GET1, PDZD4, NDUFB10, ABHD17A, PLSCR5, RAB34, EPB41, SMUG1, RABGGTA, MRPL43, ZNF761, ALMS1, DUSP22, ACTR1B, ING4, RHOT2, OSBPL9, COBLL1, RPS19, NXPE3, LARP1, EIF2D, THOC6, HMGN3, PRRT2, PRPSAP2, CREB3L4, EGFLAM, EFTUD2, NAA60, TGFBI, HADH, TCF25, MGME1, SOX6, IKZF2, COQ6, TRMT9B, RPS16, TRMT11, CUTA, SRSF7, TYW5, TBCB, ADAMTS10, AGBL5, FXYD5, ATP5MF, TAX1BP1, CLIP2, DBNL, ACTB, EMC1, NAA10, MRTFA, TGFBR3, UQCRH, TPCN1, MCM4, VCPKMT, MAP7D1, WDR74, NME3, SYNE1, DDX5, ANXA2, HPS1, GCNT2, OSBPL5, PTPRZ1, BGN, BCLAF3, PARL, PTMA, SPTAN1, ADAMTSL5, NPLOC4, POP5, POLE, CACNA1C, TBC1D8, RNF187, TM2D3, WWC1, RABGAP1L, RPS12, SYTL2, MED15, RNASET2, ADAM9, AKR1A1, COPS6, ARFIP2, L3MBTL1, ARID4A, GOSR2, TMUB2, WTAP, NGLY1, PIN1, DOCK7, FNTA, MAP4K4, NF2, RNF185, GMIP, SLU7, CIC, LRSAM1, CLASRP, KRABD4, HDAC10, ELAC2, CCDC66, TIA1, TMEM106C, RABGAP1, DNAJC16, ATG4D, COMMD2, CEP131, NHEJ1, TRPM4, TCTN1, KLC1, DDX47, CLK3, OPN3, KIAA0586, NPEPPS, TTLL1, AURKB, CLTCL1, FBXO38, WDR35, KIF22, NUCB1, PPFIBP1, USB1, GARNL3, CD81, TNNT2, NETO2, ZNF382, SIRAL1, TRIP12, IFT81, PACRGL, NMRAL1, U2AF2, HDLBP, ADAM19, ZNF280D, NCAPG, STK38L, DALRD3, SLC37A4, TMEM161B, IREB2, LRRC28, CHCHD7, LMF1, DNAH14, FDPS, DPH2, JPT1, MID1, PUS7, BRD8, UXS1, MAP3K12, ERC1, PLOD3, FLOT2, RMP64, DPP4, KREMEN1, EXOSC10, HSPA9, PRMT5, SLC6A9, GART, EXOSC2, AIFM1, CENATAC, TAF6, QARS1, EML6, RNF170, MED12, LONP1, PTOV1, ARL6IP4, NOL3, MAN1B1, KHDRBS1, PEX1, GPR107, SMCO1, FASTKD4, WDR90

Column: 41467_2023_39965_MOESM7_ESM.xlsx-WTvsR634Q_MXE-_These_data_are_generated_using_rMATS_turbo_31_package_v4_1_1_with_default_statistics_and_column_naming_
Caption: to RBM20-WT iPSC-CMs, we employed rMATS33. We observed fewer differential splicing events in P633L-nuc (23**4**)  Supplementary Data 4
Genes (1512): BCL2L13, PLXDC2, MACROH2A2, TESK1, SLC11A2, PLEKHA6, NFAT5, ARB2A, LTBP4, ABHD18, SEMA5A, KIAA0825, AP2M1, PHF20, MAPK10, IL11RA, LTBP1, ATP8A1, PRMT7, ANP32E, ARL15, STAG1, HBS1L, ADGRD1, SOBP, ITSN2, PHF1, NASP, FGFR3, PGS1, ALG8, NSD2, MEF2C, DBNL, ABCD4, COLEC11, BIVM, CAMK2D, LDB3, NGLY1, ACOX1, ZNF286A, WARS1, COPE, XPNPEP1, KANSL3, ZCCHC17, GSTZ1, SLC4A4, KIFC3, ENAH, YAF2, INTS3, DNMT1, ZNF426, ANKRD26, ARL5B, BRPF3, BMPER, USP33, DDX46, PBX1, DLST, BUD23, CDC25C, TEDC1, PEX14, CPNE2, INTS10, SLC30A6, KIF23, NRDC, HARS1, TNFSF13, CCDC88A, CSF2RA, TARDBP, ANKAR, TTC7A, HACD1, PKNOX2, TRUB1, AMN1, BKGD, PIBF1, KAT6B, TRIT1, NACA, ITGB1BP2, METTL26, SNRPN, THBS3, SLC25A45, BMAL1, FOXP1, COPS7B, PPIP5K2, MTHFD2, NDUFA10, SYNE1, TNIP1, GAS7, CENPP, MLH3, KLHDC1, MOK, CHTF8, ATF7IP2, HOOK3, NSUN6, CAMK2A, PARK7, ASCC1, POSTN, CACNA1D, LRSAM1, ST7L, PDIA3, RBBP8, RNF213, FLOT2, FSTL1, SMARCA2, P4HA1, RINT1, CNDP2, CAST, KIAA1191, DMTF1, MAVS, MYO3A, PHKA2, CD164, GEMIN2, EPB41L2, TECRL, NUMA1, NUP85, MOG, CSNK1D, MDM2, MAPK14, KCTD10, LYPD6, CSNK2A1, CNTN4, ABCC4, NEK6, PFKP, EZH1, LDHA, ARHGAP12, TCF12, NID1, RNF8, ITGA7, SETX, UBE2V1, TTPAL, ITGB1, SLC25A32, ZNF385B, TTLL4, ABCB9, LZTFL1, FKBP15, FIG4, CCDC66, RAB6A, ATE1, AP3S2, USP13, MRPS18C, VEGFA, YPEL5, PFDN5, VMP1, METTL15, NEB, SLC25A24, MRPS15, GPATCH2L, CENPT, PMS1, NFATC2IP, SSX2IP, FNBP1, TK2, SORBS1, DCLRE1C, DENND1B, MBD2, INPP5A, CLN3, ZNG1B, HDX, IL17RC, TMEM71, PPARD, ADGRB2, FAS, FGD4, NMRK2, ZNF236, COL8A1, SCFD1, OSBPL1A, SLC35A3, EI24, DIABLO, TBL1Y, PIPOX, HMGN1, INPP4B, RBM23, CHN1, PROM1, SLC39A9, ERGIC1, FBLN1, TESK2, ATP6AP1, NAALAD2, TOM1L1, RAB4B, UQCC1, PRKG1, IPO7, MYO9B, MAPK8, RERE, CKLF-CMTM1, MYO1B, TAF1A, ST3GAL1, RNASEH2B, UTY, SNCAIP, CEP162, MYL6, NUP98, ITCH, PPP2R3C, DZIP1L, SYTL2, DCTD, JADE2, HADHB, WNK1, MYSM1, AGRN, EDIL3, CFAP298-TCP10L, PRKX, NUP43, SIPA1L1, MYOCD, ZC3H14, ERBIN, HNRNPC, CTNS, CYRIB, MIB2, MBD1, CREBBP, CSE1L, MYO6, GOLGA4, KDM6A, RPS24, MARCHF6, EVI5, ATG10, CHD1L, WDR59, THADA, PRKRIP1, DLG1, HS1BP3, DENND2B, WASF3, PYCR1, GRB10, DLGAP4, MAP4, RMDN1, ATP6AP2, IDE, NAV2, MAP3K10, RABL2A, CNTN6, CCNJL, ANKS3, HSPA12A, SLC37A3, NIPA1, MICU3, AVL9, COPA, MED24, ASAH1, CEP290, NUP42, CAMK2G, MRTFB, MEAF6, POMGNT1, RALY, USP9Y, SENP1, HK1, RPS9, CPSF7, THRB, NBPF9, ELP2, DGKI, EIF2A, SNF8, DNM1, NEMF, NAP1L1, CPLANE1, FLAD1, TCTN1, EIF3I, SIK3, XRRA1, ZNF827, HDAC10, UQCRH, BBS1, HDDC2, CDK19, MLLT10, UBE2Q2, ST3GAL3, IBTK, PARD3, GPR108, HMOX1, ZNF655, FBXO21, RTCA, ABLIM1, RPN2, ACAD8, ASPH, CROCC, ADCY6, HSF4, CAMSAP2, IL32, IL6ST, SGSH, RALGPS1, MTHFSD, STK25, USE1, COL11A1, KCNMA1, JARID2, STK40, USP45, USP14, ERBB4, BARD1, EIF4G3, AKAP13, ACER3, HJURP, PRKN, RAB22A, DDAH2, PPP1R9B, GIGYF2, PITHD1, SPATA6, SLC38A12, LIAS, PRR5L, AMT, TEAD3, ARMC10, PCCB, QARS1, RPS6KC1, MTA3, RNF144A, TRAPPC9, DAB2, ACBD5, GPC6, MAP2K4, TOM1L2, SMYD1, COX10, LOC128125816, SCAPER, CCNY, DDI2, PBRM1, PNKP, DPY19L4, ADGRL2, NUBPL, SFI1, DENND5B, RAP1B, ORC5, AP3S1, CREM, MEF2D, NCS1, MROH7, EPS15, ACOT11, NRG2, CAPRIN2, KDM5D, ARMC8, SEMA4F, SPATS2L, HFM1, UXS1, TRO, KLC4, DHTKD1, FBXL20, HP1BP3, TTC17, HAT1, LUC7L3, EPB41, PILRB, FHOD3, ACP2, TMEM259, SLC25A17, FAM169A, HECTD2, GDAP1, OBSCN, SSBP3, ACY1, ADAMTS13, ACAD10, BTN2A2, ALPK2, MAP4K4, NR2C1, LSM14A, TPRA1, IFNAR2-IL10RB, ANXA4, KIF9, MRPS25, POGLUT2, PHC1, ODF2, PTPN2, EPRS1, TRAPPC8, MTO1, HPS5, PREPL, DUSP22, ZNF559-ZNF177, LYST, MEIS2, DAP3, C2orf92, MSI2, CHEK2, UBE2J1, ANO4, MRRF, PUM2, AKR1A1, ENDOV, HIF3A, HEXD, CACNB2, NRG1, DBN1, ZNF821, TJP2, YEATS2, TBX20, ENPP1, SNW1, TM7SF2, GXYLT2, PPIL3, ABCB8, TYMS, HSDL2, DENND1A, CAP2, SLC50A1, SYNJ2BP-COX16, SEPTIN10, FAM13B, ZNF512, ARHGEF11, ZNF268, APBA2, SMARCC1, PIGT, DNM2, KIAA1328, TTN, HCFC2, CORO6, ZSWIM6, SENP7, SVIL, LINS1, CCDC117, LONP2, ARFGAP3, BCL2L11, INF2, CEP192, PPHLN1, UBXN2A, YIPF2, BORA, SERPINE2, ZNF621, ST13, MFF, MVK, B4GALT4, OGA, WDR45, IDH3A, LCORL, KSR1, HNRNPM, ZMAT4, MAPKAPK5, SLC25A36, CDH13, SLMAP, ST6GAL1, GUCY1A1, MDM4, LARP4, PCMT1, NUP54, KIF13A, TASP1, AHI1, NDE1, SLC26A6, BCL7B, CIZ1, CMTR1, SMAD9, ZFYVE27, MCOLN3, NDUFA5, DCTN6, MAP2K5, RFX7, CD46, HNRNPH1, SHLD2, CDKAL1, BRD10, VPS54, NCAM1, COL25A1, TTC7B, IGF2, WASHC3, ACP1, SPAST, PDS5A, GARNL3, PAMR1, LSM14B, MAPKAP1, MTFR1L, PTCD2, CAMSAP1, ARHGAP33, RAD50, CDK14, ADAMTS9, HSD11B1L, PDE9A, ZMYND8, PDPK1, GABBR1, ACO2, POMT1, DAG1, ST3GAL6, N4BP2, HAUS1, ADAM32, PMM2, RBFOX2, ANXA3, ACSL1, EXOC7, DHRS4L2, PGAP2, RWDD3, IFI27L1, NONO, PCSK7, PPFIA4, NOL9, MOCS2, PC, AMBRA1, COPZ2, DDX55, TCF3, NUDCD1, ZSWIM4, CPT1C, MPDU1, ENO1, MSH5, TOP6BL, MAPKBP1, INTS4, TBC1D1, FRMD8, TMEM87A, CLIC5, GOSR2, RPH3AL, ELOVL1, EML2, SEPTIN2, EPB41L1, PLAGL1, SGPL1, ST3GAL4, KANSL2, MCUR1, FPGS, TANC1, JAG2, TSC1, SH3D19, ARMCX5-GPRASP2, PIKFYVE, EXOSC1, DLG5, SLC25A30, FYN, RCBTB2, ETFA, CPSF4, DDHD2, GRIP1, MPP2, OSER1, SMO, TCF7L2, CENPF, INTS9, CD99L2, AMDHD2, LYPLA1, ARL1, SELENBP1, RFX2, VPS13D, MARCHF7, TNNT2, ABHD14A-ACY1, MCU, IRAK1, MLIP, COL4A2, AREL1, TBC1D5, TMEM98, HMBOX1, MEGF8, DBT, PCCA, IP6K2, PDLIM3, EPB41L3, RUBCN, MTG2, GTF2H3, DNAI4, CPEB4, TEAD1, ZFAND4, LOC102724594, SSBP2, SH3GLB2, RBM39, MKS1, SGCE, CACNB3, DHDDS, GPHN, TLK2, PDE8A, DYNC1LI2, PHF21A, HAUS2, ABCC1, RAD17, LARS1, RAB5B, RPE, ANKRD28, ANXA2, TBCE, PDE4D, VEZT, ACBD6, MED13, SENP2, DOCK9, AKAP12, SNX6, RAB3IP, SLC8A1, ESRRG, SRP54, CSGALNACT2, PSTPIP2, BAZ2A, EIF3M, SH3GLB1, ACAA1, FAXDC2, TRDMT1, CHD2, ARHGEF9, CTSC, ASCC3, SEC31A, ZNF561, FLACC1, ASAH2B, GTF2I, HMBS, ZNF654, KDM2B, CACNB1, MEF2A, ZNF521, COQ8B, RHBG, PRPS2, AGER, ATXN3, GALK2, TTC3, ASAP1, RUNX1T1, GUSB, PSME3, ECE1, SERAC1, MPHOSPH9, BMPR2, TBL1XR1, MKI67, NEXN, SLC25A3, MASP1, GCOM1, GIPC1, TMEM131, TFRC, ALKBH3, TMX3, PHF3, KCTD17, OSBPL9, R3HCC1L, ELP3, PPOX, ME2, NIN, RNF4, FRMD5, RPAIN, PTMA, FLNB, TBC1D22A, DEK, BSDC1, NMRAL1, CFAP36, INTS14, CRIM1, CASD1, TRIM5, TMEM143, BACH2, TLE4, SGIP1, PDLIM7, PHTF2, MIPOL1, RGL1, TNPO1, ARPC4, SOAT1, OFD1, MSTO1, DTNB, SPATS2, G3BP2, ASXL3, TIMM50, NPRL3, METTL24, MOGS, GPSM2, NELL1, SLC7A7, EYA3, RFTN1, MARK3, TRIO, TRNT1, APEH, CCNYL1, HHAT, RAB1A, SPG7, CASP8, NAT1, ANKRD11, TUT4, UBE2C, ZBTB35, NBPF12, MED17, ZFAND5, IRF7, SEC11A, CRELD2, PTPA, FGGY, CHFR, UEVLD, KDM3B, GFPT1, ZSCAN20, SCAMP1, SEC22A, UROS, ZNF415, ZNF573, WNK2, MTMR14, PRMT2, PPA2, NF1, UCKL1, ARHGEF1, SCP2, SPAG4, CREB5, COL13A1, TBCEL, TMX4, ATRN, TOR1AIP1, ADCK1, RAPH1, EMID1, ZNF266, FBRSL1, GSK3B, SEL1L3, RAD52, ATP7A, SAE1, PHF12, BCL9L, ZNF608, PKM, PDLIM5, SRGAP1, NEK1, ZNF592, AGK, SMARCA5, CTDP1, CASK, UBE3A, MRNIP, CALU, NMU, TMX2, CARF, LPCAT3, PTPRM, ZBTB25, HACL1, CCDC150, ELF2, TANGO2, PLEKHA5, DET1, GIT2, CLK1, MPPE1, ZNF226, CARS2, PALLD, LIG1, FRAS1, RNF121, ERCC6L2, ADSL, LRP8, APH1B, CCDC141, IKZF2, HERC4, TBC1D15, PLAT, DPM1, SAMD11, FAM53B, RBBP7, STAMBPL1, RIPK1, TSEN15, PHTF1, SLC14A1, TADA2A, GET1, PIGN, PALM2AKAP2, IMPA1, TCP11L1, PSMD1, ADAM15, TNC, NUDT5, UBR2, UBE2G1, LMO7, CRPPA, UBXN8, LDAH, IFT122, RRM2B, MCCC2, TSPAN3, IKBKB, RDH11, HDAC8, PRR5-ARHGAP8, NFYC, ZMYM1, MTDH, PRR5, COP1, STRN3, GTF2F2, CADPS2, ARIH2, TET1, RPS25, LETMD1, COL23A1, PDXDC1, FANCA, ZNF438, KAT7, MTHFD1L, ACHE, IL1R1, ZNF322, PIK3CB, PIGF, LSS, CLIP1, MLF1, DEPDC5, MPPED2, TPM2, CDC42SE1, KCTD20, ATP6V0A1, MTMR1, KIAA0319L, FAM135A, BTN3A2, TSC22D4, ANKRD54, TAPT1, TACC3, TATDN3, SNAP25, SPTAN1, DMKN, IRAG1, DNAJC16, UBE2F, RNF146, TTC8, INO80, IREB2, PDE4DIP, ALKBH6, RYR2, SCMH1, NCALD, PSMA4, TEAD2, DRAM1, MYO18B, PLS3, SLC38A9, AASDH, TARBP1, RNF185, SLC35A1, ATG4B, GBF1, TARS2, HACE1, PRPF3, IQCK, MICAL2, CSRP3, BRAP, SLC35E3, FUNDC1, JMJD1C, EIF4A1, RBMS2, MBNL1, UBE4B, CWF19L1, SS18, NKAPD1, TRIQK, BTBD19, MRPL55, HNRNPA2B1, KIAA0753, ZNF532, DDX3X, CSPP1, RAP1GDS1, SEPTIN11, CYP20A1, ACTN4, SPG11, DOCK6, FBXL2, TC2N, SLC7A2, ARHGEF7, PI4KA, SAXO6, RIN2, C1orf50, SORBS2, MTG1, PSMC3, FAM171A1, RMC1, WDR27, ZNF778, TMTC1, CLN6, UBXN11, WDR19, BBS9, DLAT, ACTN2, CTSB, NDUFB5, RNPEP, ARHGAP10, LTAP1, LRRC20, COMMD4, FERMT2, USP4, CCDC183, CNOT11, PRMT5, PPP2R5C, FCHSD2, PLRG1, MED13L, ZNF418, CD44, ZCCHC7, TUBD1, SLC47A1, CDH1, PLSCR1, USPL1, UBE2D2, HDAC11, BABAM2, SLU7, MYO18A, KIN, RAB18, RAP2C, APTX, SLTM, DGKA, GRAMD1C, ADAM8, TNRC6A, DPP8, P4HA2, GSS, PRKD3, MFSD8, CKLF, WDR86, DIAPH3, GALNT14, TTC23, BCAS3, TMEM14B, PMF1-BGLAP, RANBP17, SLIT2, DLG3, PAIP1, ABRAXAS2, CCM2, HMGCS2, SPINT1, KRIT1, ADGRL3, CHKA, GET1-SH3BGR, SUGP1, GYG2, FMNL2, NMT1, TLK1, SWAP70, MALT1, UPF3A, ENTREP1, COPZ1, ECD, YTHDF3, PTPN4, ZNF518A, ANKRD24, MED27, DENND10, MYRF, TMEM135, FXYD6-FXYD2, DPH2, TLN2, COL4A1, KIF21A, ACTG2, SMARCE1, MBOAT2, TFPI, LRCH3, SPIDR, STAU2, PHLPP2, BDP1, TRNAU1AP, MTMR2, CIAPIN1, BAZ2B, NEURL1B, CNN2, MPRIP, NUDT3, TPGS2, ACAP3, ACTN1, NDUFS1, TRIP12, SFT2D2, MTMR11, SIPA1L2, HEXA, PLA2G6, MACF1, SETDB2, ANKRD6, WIPI1, CDK10, TMEM126B, ASCC2, RELA, HM13, HDAC5, FBXW2, CACNA1C, RPS21, PPRC1, NAV3, PKIB, CASZ1, PTH1R, DPH5, NIPBL, TPM3, COL4A5, MRPS31, ENOSF1, ARMC1, TMEM25, ISYNA1, COL5A1, SEC14L2, ABHD12, MAST2, PSMA6, FGFR2, MPV17, DDX11, PTGES3, PTK2, CEACAM1, MRPL48, ATOX1, FLOT1, PIGQ, RTF1, CCNI, ILRUN, RABGEF1, MFN2, N4BP2L2, IGF2BP2, UTRN, UGP2, PPP4R3B, GOLT1B, NR1H4, MEGF6, RPRD1A, SCARB2, INPP5F, NSUN2, PARN, MPDZ, PCNP, ITGB5, EFCAB13, BCAP29, ZDHHC15, ADAM19, RPS3, TRPM4, TUBGCP4, RETREG3, DNAH14, RPLP0, ATP7B, ATG3, AGAP4, DIP2A, ANXA8L1, LDLR, PUS7L, TOP1, ESRP1, PRUNE1, PDHA1, MANBA, OGDH, ELMOD3, LARGE1, ARID1B, RNF138, SPG21, NUMB, SPATA13, SEC16A, BAG6, ANK2, ABCA1, SREK1IP1, SLC35B2, ZNF562, SEC24B, ARHGAP26, TRAPPC10, ODAD4, RICTOR, TAF2, TNRC6B, IZUMO4, BID, GRAMD2B, ZNF385A, CS, SRGAP3, ADAM9, PTAR1, EIF4G1, GSDMB, FAM177A1, ABI1, TRMT2B, DHRSX, INTS11, EZH2, AGO3, GNG12, KCNIP2, MYH7, QTMAN, AKR7A2, ZNF346, CENPH, HMCES, NHERF1, VCAN, FGFR1, TMEM87B, CAB39L, AFMID, IFT38, LRFN5, NEBL, DEF8, SPOP, CLASP1, MLH1, FSD1L, NKAIN3, NUBP1, ERC1, COL6A3, CDK7, RABL3, ALG13, NT5C2, GRK4, GSR, GALNT7, POLR2G, RFC2, LAPTM4B, RAD51D, PPP1R1A, TSPAN14, DDX5, STRADA, NLRC5, PLEKHA8, TECPR1, VPS8, RAD51C, PTGES3L-AARSD1, PKD1L2, POP4, PHACTR4, TRA2A, DDX19A, RBPMS, VPS13B, TFDP1, TEX264, NEDD1, AURKA, PSME4, USP53, MYH10, AGPAT4, BIN1, YBX1, RAB28, APP, BMP5, AP2A2, RIMS2, DOT1L, GPATCH8, EMSY, MCCC1, LCOR, LRRFIP2, MTSS1, CNOT8, MAPK9, RANBP10, ATAT1, ANKRD13A, ITGA8, LARP1B, RCSD1, ECI2, ATXN1, SLC25A13, CDKL3, KIAA1217, HIPK3, PGAP3, GABRA2, AMHR2, SLC23A2, MACROH2A1, DISC1, RALGAPA2, FNDC3B, NT5C3B, PDK1, CLEC16A, VPS13A, ANKRD12, RPS12, PABPC1, MAEA, CCNL2, TAF8, SCPEP1, DDB2, CCDC14, KCNT2, AK4, MTA1, OPA1, SUMF2, ARPP19, TRPC4, CTNNA1, LRR1, ERCC8, TPM1, TAGLN2, SSB, NUP107, FAM131B, NAPB, ALG9, AKIRIN1, GTPBP10, PPP1R12A, CCAR1, EXOC6B, DONSON, CEACAM19, PDE10A, TENT2, SPTLC1, KHDRBS3, U2SURP, ANXA6, COL18A1, POLK, CYBC1, MYNN, NEDD8-MDP1, ALKBH5, SLC71A2, DNM1L, CHID1, ATIC, AARS2, SH3YL1, EEF2KMT, TNS1, BRCA1, TNS3, PCID2, WDPCP, PLOD1, ATR, LRRFIP1, SLC35D4, NDUFS2, TINAGL1, PCNX1, RUFY1, CACNB4, NAA60, GALNT10, RPS10-NUDT3, GSTO1, TASOR2, CRTC3, VPS26A, DARS2, ALDH7A1, WASF1, TGFB1I1, WWC2, DERL2, CSNK1A1, PACRGL, DDB1, ERCC1, TRIM55, SEZ6L2
